Gene lists read by software from the paper's tables and supplementary files (Rummagene). Names were converted to human gene symbols, whatever the organism studied; row order is not kept.

Genes (7): KCNJ4, KCNJ5, KCNJ12, KCNJ6, KCNJ14, KCNJ2, KCNJ9
Column: v1.xml-Table_2-Gene

Paper: PMC3041844
